Paper: PMC11769834 (part 2 of 2)
Gene lists read by software from the paper's tables and supplementary files (Rummagene). Names were converted to human gene symbols, whatever the organism studied; row order is not kept.

Column: Table1.xlsx-quantified_t-test_markers-Gene_names
Genes (2138): CBS, ACTB, SRGN, CARS1, HLA-A, SPRYD4, GLB1, APOD, DCPH1, ATIC, VASN, NT5C2, CLTB, ITIH2, ANXA3, CAND1, CCT7, PURA, APMAP, INF2, SCCPDH, LAMP1, HCK, SLC4A7, VCAM1, HK2, PSMB5, CEP350, SART3, UGGT1, WARS1, LAMB1, EGFR, PTPN1, QKI, PDIA3, CD99L2, EHD2, SEMA5A, HMGA2, HSD17B4, SRPX2, ATP6V1B2, GALNT1, RPS23, DKC1, APOA1, ACO1, SYNCRIP, PLEC, SERPINB1, HK3, EPDR1, WASHC5, FERMT2, PSMC3, TFPI, CCT5, PAG1, PLCB3, SERPINC1, TOP2B, APLP2, EIF3D, MMP10, GALC, FMNL1, CES1, FKBP14, LDHA, FKBP7, S100A6, STAT3, SF3A1, SECTM1, HLA-C, DHRS7, TDRD7, EOGT, MAPRE1, RANBP1, HDGF, KTN1, ARPC2, PLOD3, WBP2, CNN3, SQSTM1, CXCL8, EIF2S2, LSM2, KARS1, KYNU, PSMA3, SNX9, CSF1, TARS1, MAN1A1, PRDX5, CUL2, HNRNPC, IGSF8, SERPINB8, RGMB, CD55, IGFBP7, PSMC2, TRHDE, EDF1, HPRT1, ALPK3, ALDH9A1, VPS41, KRT13, SMS, PODN, AP3S1, FABP4, GSTT1, LAMA2, FLNC, DENR, TXNDC17, EVL, IGFBP4, PTBP1, WDR45, PARVA, SEMA7A, TTYH3, BROX, SF3B3, MVD, KRT9, PSMC1, STMN1, EIF2B1, SLC1A5, VAT1L, FASN, SKIC8, RBP4, SPTAN1, UBE2I, TGOLN2, NCF4, PFAS, GCHFR, ELMOD1, NAAA, ITGB1, CCT6A, EIF3G, HLA-DRB3, SEMA3A, AP2M1, TM4SF1, CCDC50, CREG1, ASPH, COL7A1, RPL29, VDAC1, WDR11, HDLBP, HPX, PFKM, RABEP1, PITX2, CHMP4B, CAVIN3, MEGF8, CTSF, DPYSL2, LRP1, SERPINA3, PCDH18, TMEM106B, CMAS, DDX17, HMGN1, ARPC1A, PSMD1, CAST, NES, PSMA4, PSMB2, NXN, TOR1B, SAFB, GYG1, PLCG2, AZU1, CASK, ITIH1, TFPI2, FSTL3, FUCA1, CRLF3, PLTP, CYB5R3, LACTB, CSNK2A2, ME2, HMGB1, NAP1L4, CAD, SHTN1, VPS13C, PAFAH1B1, GALM, AHCY, CDC42, GET3, LHPP, KRT6C, KRT77, P2RX4, PTMS, PREP, NASP, RAD50, CNPY3, FMR1, BOLA2, A2M, OTUB1, LPAR1, SAMHD1, DYNC1LI1, TPM3, COPS2, THBS4, THY1, CSRP1, BCAM, RND3, NAGLU, S100A10, PTGES3, EFHD2, LOXL2, RPL6, CPNE3, FMOD, ACBD3, ME1, INHBA, VCP, PRRC1, CNP, LSAMP, CRYZL1, HNRNPDL, NAXE, CTHRC1, LGALS3, ACLY, ITGA11, SNRPE, NNMT, F13A1, OXTR, LAMP2, HSD17B10, REXO2, GRN, PXDN, NRG1, DECR1, AGA, SH3BGRL3, RAB35, DAB2, RNASE4, HNRNPL, RGS2, PFN2, MARCKS, DOCK8, CYCS, CAPZA2, WFS1, PPIL1, AIMP2, RRAGC, CALR, BLVRB, SMPDL3A, SSRP1, KCTD12, GJA1, GPRC5A, LDLR, PSME2, CTNNA1, TNC, CBL, MME, CAVIN2, TOM1, ITIH3, SORD, PLOD1, CCL2, GNPDA1, RPS28, TRIM28, AKAP12, GFUS, CHMP4A, C1QTNF1, KRT1, TSPAN4, FLNB, KRT10, LACTB2, PRMT1, PHB2, CBX1, PSAT1, PURB, VPS26C, ADSL, PSMD9, PDXK, LAMB2, TRIM25, ALB, CDH13, RNPEP, RAB13, PAICS, SLC1A4, CAPN2, MAN2B1, ADD1, AGPS, CORO1C, CHI3L1, CYBA, PARK7, RCC2, ELAVL1, FLOT2, ISOC1, SRSF1, MAN2B2, GPX1, PPP5C, B4GALT1, PPP1R14B, NUDT2, PTPN23, PPIB, GPC4, UTRN, PPIC, ARF4, GNPDA2, DNAJA1, GBP1, LAYN, RBM8A, G3BP1, CD81, SPAG9, PPM1F, SEC13, C1QC, NEFM, YWHAQ, GLO1, XPNPEP1, IPO5, CD163, FHL2, NEXN, DOC2A, ARSB, BST1, ARRB1, DYNC1LI2, EIF3H, CD276, APBB1IP, HNMT, SSR4, MGST3, ATG3, ARIH1, TXNRD1, EHD1, GCLC, FAT1, SPPL2A, FDPS, CHRM2, COPA, PHYKPL, PSMB1, GSTP1, DNPEP, PPP1CA, TREM1, AKR1D1, CNN2, DIAPH1, ITGB2, TSPAN9, VWA5A, PRCP, PTN, USP5, CLIC1, VTA1, GSTO1, KRAS, COTL1, PSMB10, ANXA2, SERPINF2, THBS2, PSIP1, PDHA1, PSMD6, TUBB, DAB2IP, TOLLIP, SEC22B, ITGA5, FCER1G, LSP1, MMP19, RPL35A, ACO2, STX7, GNB1, PRKCSH, CCN2, UGP2, HS1BP3, RPL24, TNPO1, LASP1, OSBP, DDOST, VAMP7, SDF4, DDAH1, HP1BP3, IDS, ATP2B4, NCKAP1L, PPT1, ALDOA, UBA1, HDAC1, CD74, DDX23, NECTIN2, SCO1, SAR1A, CD47, CPPED1, STXBP2, ARHGDIB, ERLEC1, MPO, COL1A2, PLG, STK10, C1QBP, PDIA4, POFUT1, YWHAZ, DNAJC7, HP, SERPIND1, ADAM9, CTSL, TRIO, ADPRS, NCF2, TKT, FABP5, SDC2, HNRNPA3, ARRB2, ATP1B3, AIF1, SERPINB9, DHX15, TWF2, PALLD, UBA2, PPP2CA, SPCS2, VPS16, QDPR, SPARC, UCHL3, VPS36, DBNL, ADAM23, FARSB, NCEH1, ASPSCR1, NIBAN1, TGFB2, TAF15, CLEC3B, DEK, VPS11, GPCPD1, EIF5B, ATP6V1C1, PFKP, FN1, TMSB4X, YWHAB, DST, MUC5B, PRTN3, VDAC2, PRKAR2A, YARS1, ENO2, USO1, NRDC, BAX, DDX46, PACSIN2, FKBP5, GGH, HARS1, DCXR, NOTCH3, DCN, FBN1, ACE, FAH, PPM1G, ITIH5, RPS6KA3, IDH3A, KRT8, LTF, RHOG, STX12, DBN1, VTN, FSTL1, TMEM109, FBP1, COMMD7, PDLIM5, UROD, CALML5, PML, MGAT5, MASP1, USP9X, TIAL1, FARSA, CD59, TSPAN14, DNAJA2, EML4, ATP6V1A, ARL6IP5, TUFM, AHSG, BANF1, RPS18, CAPZB, APPL1, METRNL, WDR1, SYPL1, JUP, HTRA1, TRAP1, MGST1, PSMD5, PDGFRB, CTTN, WFDC1, CORO1B, HGF, UGDH, PYCARD, PSMA2, RTN3, ZPR1, COPS6, GM2A, EPRS1, ANKFY1, GBP2, ACOT9, GPRC5B, EEF1G, SFTPB, MYADM, LRRC40, TUBB4B, WNT5A, PSMC5, PSMC6, HEXA, B4GALT5, ROCK2, NOTCH2, NEO1, GBE1, TFRC, CFL1, F3, CFB, SNX5, ADO, VCL, HMGA1, BKGD, SDHA, POLR2H, CFL2, XPOT, COL6A1, MXRA5, PSMA1, CYP27A1, TBCB, PLBD2, CMBL, GMPPB, ABCF1, CCN1, PUF60, ASRGL1, PYGB, NIBAN2, SCRN2, ALDH3A2, RPL7, SEC24C, BMP1, POSTN, MAP1B, SEPTIN7, GSTM3, DCTN3, RPS20, MOSPD2, RAB10, SBSN, FUCA2, PITRM1, EDEM1, GREM1, CPQ, FHL3, CYB5B, DHX9, NADK, DSG1, COLGALT1, AMBP, CALD1, CLEC11A, PFDN4, VPS26A, AIFM1, CTSS, GMPPA, SRM, ACTR1A, ESD, PAM, PAMR1, EPHX1, GLG1, HACD3, IQGAP1, CTSH, TMOD3, RARRES2, COLEC10, APP, PTPRS, CAP2, COL3A1, CACNA2D1, AP2S1, GAS6, TRPA1, MAP1A, KRT72, LPP, SRP19, RPL12, HLA-DPA1, THSD4, PDGFRA, GNG5, SACM1L, LAMA1, DIP2B, PLAU, MYG1, USP14, NUTF2, MXRA8, GOT1, GRPEL1, TSLIG1, NIPSNAP3A, CPNE1, TAGLN2, ACTN1, OSMR, LMNB2, SF3A2, RPS25, POGLUT3, ANXA4, ACSL1, ABR, FNBP1, FTH1, DSTN, DDX1, PLOD2, HSPA9, EWSR1, ENOPH1, TPT1, STAT2, MEAK7, RPL10A, IDI1, GIPC1, ADPRH, MYO18A, COL1A1, MLEC, SERPINA7, LAMTOR3, TPM4, BIN1, RPIA, APBA1, SRPX, CORO1A, ELOC, TNFRSF1A, NRBP1, SNX27, EIF3L, SEC31A, RALA, CTSZ, VPS18, RP2, IPO7, PIK3AP1, DNASE2, FKBP3, RABGGTA, RSU1, HSPA5, TLN1, SPTBN1, ARHGAP30, LMAN1, LNPEP, MPI, GOLGB1, UPF1, RANGAP1, MUC5AC, TACC1, S100P, OLA1, MYH14, HMOX1, AKR1B1, DSP, LY96, ACTN4, MSN, HSPD1, PIK3R1, CD63, SUCLA2, HEXB, ILF3, RALB, PLAUR, DCD, RAP1B, S100A8, ERO1A, TXNL1, VPS29, QPRT, CCAR2, M6PR, TIMP1, IMPDH2, SARNP, ACSF2, RAB5C, KRT6A, RCN2, TNXB, GALNT2, MYO1C, PCYOX1, ANXA1, COL16A1, AK2, NIT2, CD109, YIF1B, SEMA3B, COMP, ABCC1, ABRAXAS2, CADM1, EFEMP1, SEPTIN9, AKAP1, MATR3, CPE, IFT25, STAM, UBE2L3, IMPA1, MAPK15, WDR45B, VAT1, MMP2, THBS3, CEMIP, TRIM21, LAMA4, CBR1, NUDC, CD151, LOXL3, HTATSF1, HSPB1, PFN1, CROCC, ITPA, CPD, PCMT1, PARP4, GNS, KRT7, GFRA1, GAA, UBAP2L, HNRNPD, NSFL1C, ANXA5, CAPRIN1, NIPSNAP2, PIP, DBI, DTD1, SRP68, ENPP2, CPM, LOXL1, ACOX1, COL5A1, MTPN, KPNA4, CAPZA1, DDX39B, BASP1, EFNB1, DNAJB9, SUGT1, ADH5, GLTP, PSME1, PTPRJ, PPA2, BCAT2, CKB, CST3, MGST2, RANBP3, DMBT1, GNB2, EEA1, RPL22, SCPEP1, MGAT1, PTPN11, PIN1, FKBP15, AIDA, RNF213, EIF3J, FAM20C, SSC5D, PCLO, P4HA1, EXT1, PRPF8, RPS6, HNRNPAB, YBX1, RPA1, CPT2, ITGAV, TGFB1, ELANE, DPP9, KRT4, CNDP2, SERPINB6, SFN, RELN, STC1, PSMA7, ALDOB, RAD23B, TP53I3, COPS3, F2, LTBP1, AKR1A1, RAP1GDS1, SERPINA1, ALDH1A2, ATP5F1B, PGRMC1, CHST14, PAIP1, DNAJC13, APOB, PLXDC2, GNG12, MOGS, TRPV2, YBX3, DLAT, HSPA4, PLEK, IDH2, THEMIS2, SLC38A10, HK1, MVP, ATP5F1A, PARP1, COL4A2, CUTA, ORM1, RRM2B, RNASET2, VPS45, STRAP, CANT1, IPO9, ARHGDIA, MRC2, PIGR, NUCB1, DCBLD2, RAB5B, IMPDH1, PCOLCE, QNG1, CTSG, TFG, PSMA6, ERP44, SDCBP, PRDX1, PLXNB2, COL4A5, CHMP1B, TMEM33, ADAMTS8, COL6A2, SNRNP200, PSMB4, COPS5, SLC3A2, PLIN3, LCN2, GALNS, ISOC2, ABRACL, RMDN1, ACP5, RAB11FIP4, PTK2, CAVIN1, EBF2, IARS1, MARCKSL1, RECK, CZIB, PTPRC, DNAJC8, VAPA, ITGAM, LIPA, TGFBR3, TSG101, ALCAM, TMED2, ROCK1, PITPNA, YWHAE, CUL1, RAN, BAG2, HGFAC, TPI1, APOBR, CTBS, PDAP1, APOE, CYRIB, MYDGF, NLN, HNRNPF, RNASE6, PSMG2, KNG1, RPL8, DPP3, SEC23IP, PRKAA1, HDDC2, SNRPF, LGALS9, GMFB, HSP90AB1, DYNC1I2, PUDP, TRIOBP, CYBB, MAT2A, DIABLO, PRG2, MTMR9, RPS9, CSRP2, GPNMB, NQO1, IGFBP2, SHMT2, RPL18A, NME1, ARHGAP1, HVCN1, PDCD6IP, ADSS2, GNAI2, MMP8, ENO1, SBDS, FABP3, NSF, RNASE3, FTL, LCP1, C5, CUL4A, CSK, CLU, CCT4, P3H1, EXOC4, LRPPRC, PLAT, MINPP1, MACROH2A1, FST, RPS13, GALNT6, PEX14, HLA-DRA, SOD1, ADAMTS7, PPP3CA, FLOT1, AP1M1, KRT5, BIN2, FSCN1, LONP1, FHL1, PA2G4, SLC39A14, VARS1, SNRPD1, RAP1A, RAB1A, COQ9, PYM1, ITIH4, ABCC4, CLDN11, BTD, PSMD3, CDCP1, ERP29, LTBP4, STX4, FBLN5, GSR, LRRC17, TMED10, PLBD1, MYO6, ACADVL, PSMD8, TBC1D2, CAPG, AZGP1, SDC1, NIF3L1, TNFAIP6, TMPO, AGT, GDI2, ESYT1, LDHB, DENND4C, LUM, PGD, MAN1C1, ATP5IF1, ATRN, TPM2, PLD3, TXN, COPS4, NAMPT, RGS10, EXTL2, HLA-B, EIF3M, NPEPL1, ITGA2, ETF1, FN3KRP, GGCT, HNRNPUL1, RELA, MYL6, MSR1, GORASP2, PGM2, DARS1, HS6ST1, GDI1, NAP1L1, PGM1, NCKAP1, ATP6V0A1, MNDA, WASHC4, TTR, FERMT3, UBE2M, MYL9, RPS3A, SQOR, EIF4G1, PPP4C, GFPT1, RASA1, SEMA4B, PDGFD, NPM1, FBP2, GPI, HSPA8, ARPC3, PDE5A, IL6, COPB2, KHDRBS1, CMPK1, ATP2B1, CTSC, RPS12, MDH2, PPA1, UBA3, VEGFC, PPIA, G6PD, LUC7L2, RAB3GAP1, LOX, ENAH, SPON2, CTSA, RECQL, SERPING1, EVA1B, SNRNP70, GOLM1, FAM3C, HLA-DMA, MAPK1, IDE, DCHS1, MMP14, LRPAP1, THBS1, C7, CAP1, MCTS1, SUB1, IFIT1, TMEM132A, SERBP1, SNRPD2, PSPH, LAP3, HRG, ENG, RPRD1B, PDIA6, DDX6, MAMDC2, RPL5, PLA2G15, ILF2, ITGAL, PRNP, RPL3, ARSA, NAPA, ATP1B1, RRAS2, TPP1, RHOBTB3, PNP, COL4A1, ATP1A1, GUK1, CTSB, CP, COPZ1, L3HYPDH, SLC16A2, TMED9, PFKL, SYNE1, RBBP7, WNK1, TSN, NUDT5, TWSG1, PITPNB, KCNAB2, KPNA3, DAG1, TCP1, PTPRG, ATG2A, XRCC6, CEACAM6, FIS1, ECM1, APEX1, CASP14, PGK1, CLSTN1, EIF4E, AP3M1, PABPC4, NPEPPS, COPG1, NT5E, HEBP2, YWHAH, ABCE1, GMPS, NONO, VPS26B, FAM107B, VCAN, LRRFIP1, TAX1BP3, PLCB2, RAB34, PEA15, MIF, G3BP2, MYLK, GPS1, RACK1, MTAP, TACC2, PRPF19, UQCRFS1, NMT1, EIF4G2, CD68, SLC44A2, ALOX15, ZNF207, MCEMP1, API5, MEMO1, NUP37, RDX, ERH, POR, PGM5, OSBPL11, TAGLN, S100A11, CLC, FCN1, GABARAPL2, CAMK2D, ANXA7, ATPAF2, NRP1, RPL13, CIRBP, H6PD, PBDC1, DLD, CTSK, ITGAX, ERGIC1, AEBP1, FAS, CRELD2, IST1, SERPINH1, PRDX4, EPHB2, ATL3, GART, PPP1R7, RPA2, SLC7A2, RAB6C, GCLM, FCGR1A, HNRNPM, EIF4A1, PTGDS, CTSD, CTNND1, NID2, S100A12, VEGFA, CASP1, GLOD4, ALYREF, ZBED1, WDFY1, CSTB, CCT3, TMSB10, UBE2Z, CLN5, EIF4B, VASP, CASP3, SIAE, PGLS, RPN1, SEPTIN11, TGFBI, PSMD13, NIT1, ALDH2, TXNDC12, BUB3, RPL7A, TUBB8, BCLAF1, SERPINB2, PSME3, COL6A3, ANGPT1, PIBF1, CACYBP, GALNT5, TPR, SSBP1, HSD17B12, NUCKS1, GNPTG, PPP1CC, F10, ARPC5L, YKT6, OAF, SPG21, EIF3K, CDV3, PSMD11, TXNRD2, FLRT2, B4GAT1, GNA13, NTN4, ANP32A, PSMB6, PSMD10, IQGAP2, RO60, SPOCK1, RBBP4, HMGB2, ARPC1B, DOCK2, TPP2, GMFG, EEF2, MRC1, HMGCL, SMARCA5, EPX, PROS1, BZW1, ACOT13, HSP90B1, H1-0, WAS, HADH, MAPK14, CAV1, ISG15, SELENBP1, HCFC1, EIF6, TGM2, ATP6V0D1, F5, RPL15, FKBP10, GSK3A, JAM3, ATG7, EFEMP2, SPCS3, SVIL, EEF1B2, EFTUD2, EIF4A3, EHD4, PSMB3, RNASE2, BGN, PITHD1, RPLP1, RFTN1, SIL1, SIGLEC1, PEPD, C1QA, DLG1, SLC38A2, FSIP2, LAMA5, PGP, NCSTN, ANGPTL2, OGFR, CCL18, TM9SF2, EIF3E, CDH2, PYGL, PLS3, ABHD14B, GLRX3, RPS4X, TMX1, NAGK, NMI, FNTA, MRGPRF, GMPR2, RPL11, CHID1, AK3, HLA-DMB, IFI35, KRT14, TGM3, MPZL1, FKBP4, FABP1, IGFBP5, PASK, IGF2R, EEF1D, CDC42BPB, GPX3, DNAJC3, NUCB2, ACADM, KIF5B, HDDC3, CDH6, FAM53C, PICALM, RBBP9, SLK, SUMF2, YWHAG, C1S, SEC24D, SCFD1, ASNS, MDK, DDAH2, GRIPAP1, RPS5, NECAP2, PPP2R1A, GRB2, GBA1, HIBCH, EML2, AHSA1, DDB1, FLNA, HMOX2, AXL, U2AF2, VPS4B, DDX21, COPB1, RPS16, MYH10, CYFIP1, DKK3, NT5DC1, HLA-DRB1, LTA4H, CD9, PRMT5, SCARB2, SRP14, TUBB3, HLA-DRB4, ECH1, NEK9, CCT8, MYO1B, RRBP1, LRRC47, IWS1, NQO2, NPC2, PRIM2, MT1E, MAP4, MLYCD, TPM1, VBP1, DRC2, DNAJB11, PTGR1, CD101, SLC16A3, MIA3, HSPH1, GDF15, LMAN2, AASDHPPT, AMPD2, PDLIM7, CYGB, UPP1, GPC6, SERPINB12, SERPINE1, ARCN1, HUWE1, SNTB2, SNRPA, MFGE8, RAB31, SPNS1, PSAP, PVR, VIM, COL5A2, RAB14, PRR12, IDH1, LANCL1, GPA33, H4C1, NME3, MATN2, UFD1, CNBP, ANXA11, RNH1, CALU, SLC7A5, CA2, COL18A1, KYAT3, MYO1G, SDC4, ALAD, SLITRK6, BLVRA, BLMH, RMDN3, PPM1A, SEC23A, ACSL4, EIF3F, RAB18, ABHD10, DAPK1, OLFML2A, ALOX5, RABGGTB, FUS, NID1, ETFA, SLC16A1, S100A13, ANXA6, INPP1, FGF7, DOCK11, CNPY2, TEK, ARAP1, ACP1, SELENOF, GIMAP4, TPK1, REEP5, COPS8, GATD3, FLG2, C1QB, DDX5, SNX6, CBX3, HSP90AA1, TPBG, PRSS23, PMPCB, SCRN1, QSOX1, NOP58, GPD1, RPSA, ADISSP, CARM1, IDUA, ST3GAL1, B2M, SKP1, STAT1, ANP32E, IGF2, SUCLG2, HNRNPR, SYNGR2, LGALS3BP, PPP1CB, ITGA3, RPL18, SWAP70, AP3D1, ALDOC, GSN, LAMC1, TMEM43, PCBD1, DAD1, HEBP1, GNB4, MARCO, MICAL1, ANPEP, AP1S2, RPS3, GANAB, RPL28, CD99, RPN2, CAPN1, SERINC1, COL15A1, KLC1, TCIRG1, HSPA2, SEC24A, C1R, CRTAP, VDAC3, LRRC57, SRRT, DNM1L, PSMD2, ROBO1, PPCS, OAS3, S100A9, EIF5, FBXO6, IL6ST, RARS1, PIP4K2A, GCA, NAGA, EDIL3, GNAI3, KRT16, CS, AP1G1, P4HB, PLPP3, XPO1, CRMP1, EHBP1L1, PDCD6, TIPRL, PFDN2, EPB41L1, BZW2, ERAP1, DPP4, STMN2, CD248, PSMA5, MESD, SNX30, PGRMC2, PSMD12, PTPRF, GNAS, MANF, COPS7A, GLUL, CRKL, ACTG1, RPLP2, RPS14, LGALS1, UBE2K, CAPNS1, PSMB9, NUDT21, RPS8, EPB41L2, PAFAH1B2, GNA11, SERPINE2, ASAH1, SEC23B, DYNLT1, ADA2, RUVBL2, CHIT1, APRT, WDR5, PPP6C, CD46, METAP2, AK1, ADPGK, LYZ, HADHA, EPHA2, NUCLEOLIN, LGMN, H1-5, DPP7, RAI14, ADK, ACTR2, MMP3, BPI, HAGH, CKAP5, FKBP9, KRT17, ARPC5, IFI16, FKBP2, WDR77, VAV1, RBX1, CLTA, CSPG4, GLA, PTX3, CRK, PLAA, HSPA13, IVD, TMBIM1, TBC1D9B, AP1B1, TST, HDGFL3, ALOX5AP, FLII, CD14, MSRA, RAB7A, PCBP1, ATP6V1H, FBLN1, CCDC80, MANBA, TSPAN6, CAT, NAPSA, PKN1, EIF4A2, SERPINF1, PIP4K2C, MTDH, CENPE, PSMD14, GNAI1, OS9, EZR, TIMP3, RTCB, NAPRT, PECAM1, TIGAR, NUMA1, NPTX1, GPX4, VPS35, PTPN12, CASS4, RAB8A, CRIM1, OAS2, DLST, AHNAK, RPL14, MMP1, STUB1, ARG1, GUSB, HADHB, TYMP, THRAP3, LTBP3, PALM2AKAP2, DNM2, LXN, RAB1B, ALDH1A1, SFPQ, VSIG4, BCAP31, ICAM1, SF3B1, COL14A1, ATP6AP2, DCTN2, EIF3I, SLC2A1, SRSF2, KRT2, AP3B1, RAB21, MDH1, CFH, UQCRC1, ACAA2, PCNA, SKAP2, OSBPL1A, GLIPR2, COPE, EIF3A, DUSP3, PTK7, CKAP4, GAPDH, PHGDH, PRKAR1A, SMARCC2, CPOX, TF, KRT6B, ACTL6A, ACTR3, CLIP1, HRNR, CAB39, MX1, DOK2, EXT2, NRP2, RENBP, ANTXR1, RCN1, COL12A1, TBCA, VPS39, CTNNB1, GOT2, HSDL2, GSTK1, ITGB5, HSPG2, S100A4, CLIC4, THOP1, SFTPD, LMNA, PTMA, RPS2, EIF2A, TTN, ATP6V1G1, TXNDC5, SH3BGRL, SND1, RPL27A, IGFBP6, NUP205, UBLCP1, PRDX6, TUBB6, SNX17, SNRPD3, CCDC88A, EPS15, CRYZ, NARS1, GSS, ACAT2, DSG2, OLFML3, PKM, MAT2B, BCAT1, TJP1, SGSH, ENPP4, AP2B1, DSC1, TALDO1, ANP32B, PTPRK, LY75, GRHPR, CRIP2, ASL, CPA4, CCT6B, CLTC, AFP, ULBP2, HGS, CD82, HYOU1, EIF2S1, AIMP1, EPS15L1, APIP, KPNB1, UBA6, ORM2, SF3A3, PAK2, PFN3, RAB23, AP2A1, CANX, FH, COMT, HLA-DPB1, GC, SUPT16H, HIBADH, HIP1, DPYSL3, STIP1, RUVBL1, XRCC5, SOD3, SOD2, EML1, IGL, PDE6D, FAP, SFRP1, AARS1, SVEP1, CSE1L, TNFRSF11B, JAG1, FAM120A, CFI, GSTM2, UCHL1, CD44, STC2, SUMF1, PEBP1, ITGA1, C1QTNF5, HTRA2, AGRN, DNAJC5, MOXD1, RALY, PSMD7, ACP2, HDGFL2, LIF, LRRC59, HSD17B11, PGM3, GPC1, CDC37, USP15, SDF2L1, ADAMTS1, TWF1, MYOF, LTBP2, FARP1, PRDX3, SSB, APOH, RPS11, CCT2, IFIT2, DCPS, BDKRB2, ARL8A, ACOT7, HNRNPU, RAP2C, ITGBL1, NTM, PSMC4, PRG3, BPNT1, SORT1, PROCR, NEU1, APEH, SLC25A5, LMNB1, CLINT1, RTN4, ADD3, AP1S1, PCBP2, PTPA, SPATS2L, PGAM1, ETHE1, IAH1, MYH9, EIF3B, NANS, DYNC1H1, TATDN1, CASP8, FBN2, KRT78, TIMP2, PADI2, SLC39A10, MCAM, PDGFC, C3, PRDX2, FAHD1, STOM, HSPE1, PTPN6, TBXAS1, PPP1R12A, IFI30, DYNLT3, RAPGEF2, ADAM10, TUBB4A, HLA-DQB1, ADRM1, FGR, USP7, HNRNPK, ATP6V1E1, ARF6, CDH11, SNX3, GALNT10, THUMPD1, GTF2F1, NUDT3, MAN2A1, MFAP4, RPL4, BSG, CAMP, SNX12, RPL30, SNX2, AP2A2, NACA, VAMP8, CPVL, RRAS, PAPPA, PSMB7, CA1, EMILIN1
